Source: Rummagene, which extracts columns of genes from supplementary tables. Genes are given as human symbols even where the study used another organism, and not in the table's order.

Genes (6): ADRA1A, ADRA2B, KCNJ11, KCNJ13, KCNJ8, TBXAS1
Column: kfy265.nxml--Most_Frequently_Hit_Off-Target
Caption: protein classes (Figure 2B) associated with cardiovascular, respiratory and nervous system phenotypes (Figure 2C, **Table 3**)  Secondary Pharmacology Screen for Use in Small Molecule Drug Development: Selected Proteins Out of 70 Proteins on the Screen and Their Associated PhenotypesABCC9ADORA2AADRA2BATP1A1CTSFDRD2F2RGABRA1GRM1HCN4P2RY12SCN5ASLC5A7TBXAS1TRPM4

Genes (15): ABCC9, ADORA2A, ADRA2B, ATP1A1, CTSF, DRD2, F2R, GABRA1, GRM1, HCN4, P2RY12, SCN5A, SLC5A7, TBXAS1, TRPM4
Column: kfy265.nxml--Gene

Paper: PMC6358245
